Paper: PMC8671118
Source: Rummagene, which extracts columns of genes from supplementary tables. Genes are given as human symbols even where the study used another organism, and not in the table's order.

Column: mmc3.xlsx-FC_and_p-value-Unnamed_3
Caption: Table S2
Genes (9): ADH1A, ALDH6A1, ATP6V1G1, COQ10B, GRSF1, HSDL2, MTERF2, SLC25A51, TIMM23
